Paper: PMC11551635
Source: Rummagene, which extracts columns of genes from supplementary tables. Genes are given as human symbols even where the study used another organism, and not in the table's order.

Column: WJGO-16-4436.nxml-Table_1-DMNC
Genes (10): BIRC3 CD74 CD86 CSNK1E HLA-A HLA-DRA HLA-DRB1 HLA-DRB5 PER1 PTPN22

Column: WJGO-16-4436.nxml-Table_1-MNC
Genes (10): BIRC3 CSNK1E HLA-DRA HLA-DRB1 HLA-DRB5 MUC5B MUC6 NOD2 PER1 PTPN22
